Paper: PMC12429606
Source: Rummagene, which extracts columns of genes from supplementary tables. Genes are given as human symbols even where the study used another organism, and not in the table's order.

Column: ijms-26-08630.nxml-Table_1-Gene_ID
Genes (42): ATG4B, ATG7, ATP7A, CAV1, CDC42, CTBP1, CTSV, DCT, DYNLT3, EEA1, EXOC4, EXOC7, FGFR2, GPR143, KIF5B, LAMP1, MACF1, MAP1LC3B, MC1R, MITF, MYO10, MYO5A, NFE2L3, OCA2, PMEL, RAB11B, RAB17, RAB1A, RAB27A, RAB36, RAB3A, RAB44, RAB5A, RAB7A, RAB7B, RAC1, RHOA, RILP, SLC45A2, TLR3, TYR, TYRP1
